Paper: PMC11149109
Source: Rummagene, which extracts columns of genes from supplementary tables. Genes are given as human symbols even where the study used another organism, and not in the table's order.

Column: cdr-7-21.nxml-Table_1-Genes_and_functions
Genes (16): ABCB1 ABCC2 ABCG2 APEX1 CBR1 CYBA GSTP1 HIF1A IL10 KDR LTA NCF4 RAC2 SLC2A1 TP53 VEGFA
